Paper: PMC9705428
Gene lists read by software from the paper's tables and supplementary files (Rummagene). Names were converted to human gene symbols, whatever the organism studied; row order is not kept.

Column: 41467_2022_34994_MOESM6_ESM.xlsx-Figure_1a-Figure_1a
Genes (141): ADGRG1, ADNP, AFM, AGT, AP1G1, ARFRP1, ARHGAP6, ARMC2, ATAT1, ATM, BCAS4, BCL2, BIK, BLTP3A, C9orf78, CASP8, CBY1, CCDC32, CHD3, COL23A1, COL2A1, CTBP2, DFFA, DNAH5, DNMT3B, DOCK2, DPM1, EEFSEC, EHBP1, EMSY, ERICH1, ESR2, FARP2, FBRSL1, FERMT2, FGF10, FHIT, FLACC1, GDF7, GGCX, GTPBP1, HAUS6, HAUS8, HLA-DRA, HNF1B, HOXB13, HTR3B, ILRUN, INCENP, ITGA6, ITGB8, JAZF1, JOSD1, KCNAB3, KDM2A, KDM3B, KLK2, KLK3, KNL1, KRT8, LARP4B, LDAH, LIME1, LMTK2, MARVELD3, MBD2, MBNL1, MDM4, MMP14, MMP7, MPHOSPH6, MS4A5, MSMB, MYEOV, MYO6, MYO9B, NAALADL2, NEDD9, NKX3-1, NOL10, PAX9, PDLIM5, PEX14, PFKM, PHLPP2, PIK3C2B, PKNOX2, PLK5, PPFIBP2, PPP1R10, PPP1R14A, RAD51, RAD51B, RASA1, RASSF3, RFX6, RFX7, RGS17, RMDN3, RNF227, RNF43, RNLS, RPUSD2, RRAGA, SALL3, SAXO1, SENP1, SESN1, SIDT1, SIX1, SLC22A3, SLC2A4RG, SLC52A3, SNRPC, SPINT2, SUGCT, SUN2, SYNE2, TANC1, TBX1, TERT, TET2, THADA, TMPRSS2, TNS3, TOMM22, TOR1A, TOR1B, TRIM8, TSHZ1, TTC28, TUBA1C, USP20, VAC14, VAMP5, VAMP8, VPS53, ZBTB38, ZGPAT, ZMIZ1, ZNF652

Column: 41467_2022_34994_MOESM6_ESM.xlsx-Figure_1a-Unnamed_2
Genes (1628): ADNP, ADNP2, AEBP1, AEBP2, AHCTF1, AHDC1, AHR, AHRR, AIRE, AKAP8, AKAP8L, AKNA, ALX1, ALX3, ALX4, ANHX, ANKZF1, AR, ARGFX, ARHGAP35, ARID2, ARID3A, ARID3B, ARID3C, ARID5A, ARID5B, ARNT, ARNT2, ARX, ASCL1, ASCL2, ASCL3, ASCL4, ASCL5, ASH1L, ATF1, ATF2, ATF3, ATF4, ATF5, ATF6, ATF6B, ATF7, ATMIN, ATOH1, ATOH7, ATOH8, BACH1, BACH2, BARHL1, BARHL2, BARX1, BARX2, BATF, BATF2, BATF3, BAZ2A, BAZ2B, BBX, BCL11A, BCL11B, BCL6, BCL6B, BHLHA15, BHLHA9, BHLHE22, BHLHE23, BHLHE40, BHLHE41, BMAL1, BMAL2, BNC1, BNC2, BORCS8-MEF2B, BPTF, BRF2, BSX, CAMTA1, CAMTA2, CARF, CASZ1, CBLL2, CBX2, CC2D1A, CCDC169-SOHLH2, CCDC17, CDC5L, CDX1, CDX2, CDX4, CEBPA, CEBPB, CEBPD, CEBPE, CEBPG, CEBPZ, CENPA, CENPB, CENPS, CENPT, CENPX, CGGBP1, CHAMP1, CHCHD3, CIC, CLOCK, CPEB1, CPXCR1, CREB1, CREB3, CREB3L1, CREB3L2, CREB3L3, CREB3L4, CREB5, CREBL2, CREBZF, CREM, CRX, CSRNP1, CSRNP2, CSRNP3, CTCF, CTCFL, CUX1, CUX2, CXXC1, CXXC4, CXXC5, DACH1, DACH2, DBP, DBX1, DBX2, DDIT3, DEAF1, DLX1, DLX2, DLX3, DLX4, DLX5, DLX6, DMBX1, DMRT1, DMRT2, DMRT3, DMRTA1, DMRTA2, DMRTB1, DMRTC2, DMTF1, DNMT1, DNTTIP1, DOT1L, DPF1, DPF3, DPRX, DR1, DRAP1, DRGX, DUX1, DUX3, DUX4, DUXA, DZIP1, E2F1, E2F2, E2F3, E2F4, E2F5, E2F6, E2F7, E2F8, E4F1, EBF1, EBF2, EBF3, EBF4, EEA1, EGR1, EGR2, EGR3, EGR4, EHF, ELF1, ELF2, ELF3, ELF4, ELF5, ELK1, ELK3, ELK4, EMX1, EMX2, EN1, EN2, EOMES, EPAS1, ERF, ERG, ESR1, ESR2, ESRRA, ESRRB, ESRRG, ESX1, ETS1, ETS2, ETV1, ETV2, ETV3, ETV3L, ETV4, ETV5, ETV6, ETV7, EVX1, EVX2, FAM170A, FBXL19, FERD3L, FEV, FEZF1, FEZF2, FIGLA, FIZ1, FLI1, FLYWCH1, FOS, FOSB, FOSL1, FOSL2, FOXA1, FOXA2, FOXA3, FOXB1, FOXB2, FOXC1, FOXC2, FOXD1, FOXD2, FOXD3, FOXD4, FOXD4L1, FOXD4L3, FOXD4L4, FOXD4L5, FOXD4L6, FOXE1, FOXE3, FOXF1, FOXF2, FOXG1, FOXH1, FOXI1, FOXI2, FOXI3, FOXJ1, FOXJ2, FOXJ3, FOXK1, FOXK2, FOXL1, FOXL2, FOXM1, FOXN1, FOXN2, FOXN3, FOXN4, FOXO1, FOXO3, FOXO4, FOXO6, FOXP1, FOXP2, FOXP3, FOXP4, FOXQ1, FOXR1, FOXR2, FOXS1, GABPA, GATA1, GATA2, GATA3, GATA4, GATA5, GATA6, GATAD2A, GATAD2B, GBX1, GBX2, GCM1, GCM2, GFI1, GFI1B, GLI1, GLI2, GLI3, GLI4, GLIS1, GLIS2, GLIS3, GLMP, GLYR1, GMEB1, GMEB2, GPBP1, GPBP1L1, GRHL1, GRHL2, GRHL3, GSC, GSC2, GSX1, GSX2, GTF2B, GTF2I, GTF2IRD1, GTF2IRD2, GTF2IRD2B, GTF3A, GZF1, HAND1, HAND2, HBP1, HDX, HELT, HES1, HES2, HES3, HES4, HES5, HES6, HES7, HESX1, HEY1, HEY2, HEYL, HHEX, HIC1, HIC2, HIF1A, HIF3A, HINFP, HIVEP1, HIVEP2, HIVEP3, HLF, HLX, HMBOX1, HMG20A, HMG20B, HMGA1, HMGA2, HMGN3, HMX1, HMX2, HMX3, HNF1A, HNF1B, HNF4A, HNF4G, HOMEZ, HOXA1, HOXA10, HOXA11, HOXA13, HOXA2, HOXA3, HOXA4, HOXA5, HOXA6, HOXA7, HOXA9, HOXB1, HOXB13, HOXB2, HOXB3, HOXB4, HOXB5, HOXB6, HOXB7, HOXB8, HOXB9, HOXC10, HOXC11, HOXC12, HOXC13, HOXC4, HOXC5, HOXC6, HOXC8, HOXC9, HOXD1, HOXD10, HOXD11, HOXD12, HOXD13, HOXD3, HOXD4, HOXD8, HOXD9, HSF1, HSF2, HSF4, HSF5, HSFX1, HSFX2, HSFY1, HSFY2, IKZF1, IKZF2, IKZF3, IKZF4, IKZF5, INSM1, INSM2, IRF1, IRF2, IRF3, IRF4, IRF5, IRF6, IRF7, IRF8, IRF9, IRX1, IRX2, IRX3, IRX4, IRX5, IRX6, ISL1, ISL2, ISX, JAZF1, JDP2, JRK, JRKL, JUN, JUNB, JUND, KAT7, KCMF1, KCNIP3, KDM2A, KDM2B, KDM5B, KIN, KLF1, KLF10, KLF11, KLF12, KLF13, KLF14, KLF15, KLF16, KLF17, KLF2, KLF3, KLF4, KLF5, KLF6, KLF7, KLF8, KLF9, KMT2A, KMT2B, L3MBTL1, L3MBTL3, L3MBTL4, LBX1, LBX2, LCOR, LCORL, LEF1, LEUTX, LHX1, LHX2, LHX3, LHX4, LHX5, LHX6, LHX8, LHX9, LIN28A, LIN28B, LIN54, LMX1A, LMX1B, LTF, LYL1, MAF, MAFA, MAFB, MAFF, MAFG, MAFK, MAX, MAZ, MBD1, MBD2, MBD3, MBD4, MBD6, MBNL2, MECOM, MECP2, MEF2A, MEF2B, MEF2C, MEF2D, MEIS1, MEIS2, MEIS3, MEOX1, MEOX2, MESP1, MESP2, MGA, MITF, MIXL1, MKX, MLX, MLXIP, MLXIPL, MNT, MNX1, MSANTD1, MSANTD3, MSANTD4, MSC, MSGN1, MSX1, MSX2, MTERF1, MTERF2, MTERF3, MTERF4, MTF1, MTF2, MXD1, MXD3, MXD4, MXI1, MYB, MYBL1, MYBL2, MYC, MYCL, MYCN, MYF5, MYF6, MYNN, MYOD1, MYOG, MYPOP, MYRF, MYRFL, MYSM1, MYT1, MYT1L, MZF1, NACC2, NAIF1, NANOG, NANOGNB, NANOGP8, NCOA1, NCOA2, NCOA3, NEUROD1, NEUROD2, NEUROD4, NEUROD6, NEUROG1, NEUROG2, NEUROG3, NFAT5, NFATC1, NFATC2, NFATC3, NFATC4, NFE2, NFE2L1, NFE2L2, NFE2L3, NFIA, NFIB, NFIC, NFIL3, NFIX, NFKB1, NFKB2, NFX1, NFXL1, NFYA, NFYB, NFYC, NHLH1, NHLH2, NKRF, NKX1-1, NKX1-2, NKX2-1, NKX2-2, NKX2-3, NKX2-4, NKX2-5, NKX2-6, NKX2-8, NKX3-1, NKX3-2, NKX6-1, NKX6-2, NKX6-3, NME2, NOBOX, NOTO, NPAS1, NPAS2, NPAS3, NPAS4, NR0B1, NR1D1, NR1D2, NR1H2, NR1H3, NR1H4, NR1I2, NR1I3, NR2C1, NR2C2, NR2E1, NR2E3, NR2F1, NR2F2, NR2F6, NR3C1, NR3C2, NR4A1, NR4A2, NR4A3, NR5A1, NR5A2, NR6A1, NRF1, NRL, OLIG1, OLIG2, OLIG3, ONECUT1, ONECUT2, ONECUT3, OSR1, OSR2, OTP, OTX1, OTX2, OVOL1, OVOL2, OVOL3, PA2G4, PATZ1, PAX1, PAX2, PAX3, PAX4, PAX5, PAX6, PAX7, PAX8, PAX9, PBX1, PBX2, PBX3, PBX4, PCGF2, PCGF6, PDX1, PEG3, PGR, PHF1, PHF20, PHF21A, PHOX2A, PHOX2B, PIN1, PITX1, PITX2, PITX3, PKNOX1, PKNOX2, PLAG1, PLAGL1, PLAGL2, PLSCR1, POGK, POU1F1, POU2AF1, POU2F1, POU2F2, POU2F3, POU3F1, POU3F2, POU3F3, POU3F4, POU4F1, POU4F2, POU4F3, POU5F1, POU5F1B, POU5F2, POU6F1, POU6F2, PPARA, PPARD, PPARG, PRDM1, PRDM10, PRDM12, PRDM13, PRDM14, PRDM15, PRDM16, PRDM2, PRDM4, PRDM5, PRDM6, PRDM8, PRDM9, PREB, PRMT3, PROP1, PROX1, PROX2, PRR12, PRRX1, PRRX2, PTF1A, PURA, PURB, PURG, RAG1, RARA, RARB, RARG, RAX, RAX2, RBAK, RBCK1, RBPJ, RBPJL, RBSN, REL, RELA, RELB, REPIN1, REST, REXO4, RFX1, RFX2, RFX3, RFX4, RFX5, RFX6, RFX7, RFX8, RHOXF1, RHOXF2, RHOXF2B, RLF, RORA, RORB, RORC, RREB1, RUNX1, RUNX2, RUNX3, RXRA, RXRB, RXRG, SAFB, SAFB2, SALL1, SALL2, SALL3, SALL4, SATB1, SATB2, SCAND3, SCMH1, SCML4, SCRT1, SCRT2, SCX, SEBOX, SETBP1, SETDB1, SETDB2, SGSM2, SHOX, SHOX2, SIM1, SIM2, SIX1, SIX2, SIX3, SIX4, SIX5, SIX6, SKI, SKIL, SKOR1, SKOR2, SLC2A4RG, SMAD1, SMAD3, SMAD4, SMAD5, SMAD9, SMYD3, SNAI1, SNAI2, SNAI3, SNAPC2, SNAPC4, SNAPC5, SOHLH1, SOHLH2, SON, SOX1, SOX10, SOX11, SOX12, SOX13, SOX14, SOX15, SOX17, SOX18, SOX2, SOX21, SOX3, SOX30, SOX4, SOX5, SOX6, SOX7, SOX8, SOX9, SP1, SP100, SP110, SP140, SP140L, SP2, SP3, SP4, SP5, SP6, SP7, SP8, SP9, SPDEF, SPEN, SPI1, SPIB, SPIC, SPZ1, SRCAP, SREBF1, SREBF2, SRF, SRY, ST18, STAT1, STAT2, STAT3, STAT4, STAT5A, STAT5B, STAT6, TAL1, TAL2, TBP, TBPL1, TBPL2, TBR1, TBX1, TBX10, TBX15, TBX18, TBX19, TBX2, TBX20, TBX21, TBX22, TBX3, TBX4, TBX5, TBX6, TBXT, TCF12, TCF15, TCF20, TCF21, TCF23, TCF24, TCF3, TCF4, TCF7, TCF7L1, TCF7L2, TCFL5, TEAD1, TEAD2, TEAD3, TEAD4, TEF, TERB1, TERF1, TERF2, TET1, TET2, TET3, TFAP2A, TFAP2B, TFAP2C, TFAP2D, TFAP2E, TFAP4, TFCP2, TFCP2L1, TFDP1, TFDP2, TFDP3, TFE3, TFEB, TFEC, TGIF1, TGIF2, TGIF2LX, TGIF2LY, THAP1, THAP10, THAP11, THAP12, THAP2, THAP3, THAP4, THAP5, THAP6, THAP7, THAP8, THAP9, THRA, THRB, THYN1, TIGD1, TIGD2, TIGD3, TIGD4, TIGD5, TIGD6, TIGD7, TLX1, TLX2, TLX3, TMF1, TOPORS, TP53, TP63, TP73, TPRX1, TRAFD1, TRERF1, TRPS1, TSC22D1, TSHZ1, TSHZ2, TSHZ3, TTF1, TWIST1, TWIST2, UBP1, UNCX, USF1, USF2, USF3, VAX1, VAX2, VDR, VENTX, VEZF1, VSX1, VSX2, WIZ, WT1, XBP1, XPA, YBX1, YBX2, YBX3, YY1, YY2, ZBED1, ZBED11, ZBED2, ZBED3, ZBED4, ZBED5, ZBED6, ZBTB1, ZBTB10, ZBTB11, ZBTB12, ZBTB14, ZBTB16, ZBTB17, ZBTB18, ZBTB2, ZBTB20, ZBTB21, ZBTB22, ZBTB24, ZBTB25, ZBTB26, ZBTB3, ZBTB32, ZBTB33, ZBTB34, ZBTB35, ZBTB37, ZBTB38, ZBTB39, ZBTB4, ZBTB40, ZBTB41, ZBTB42, ZBTB43, ZBTB44, ZBTB45, ZBTB46, ZBTB47, ZBTB48, ZBTB49, ZBTB5, ZBTB6, ZBTB7A, ZBTB7B, ZBTB7C, ZBTB8A, ZBTB8B, ZBTB9, ZC3H8, ZEB1, ZEB2, ZFAT, ZFHX2, ZFHX3, ZFHX4, ZFP1, ZFP14, ZFP2, ZFP28, ZFP3, ZFP30, ZFP37, ZFP41, ZFP42, ZFP57, ZFP62, ZFP64, ZFP69, ZFP69B, ZFP82, ZFP90, ZFP91, ZFP92, ZFPM1, ZFPM2, ZFTA, ZFX, ZFY, ZGLP1, ZGPAT, ZHX1, ZHX2, ZHX3, ZIC1, ZIC2, ZIC3, ZIC4, ZIC5, ZIK1, ZIM2, ZIM3, ZKSCAN1, ZKSCAN2, ZKSCAN3, ZKSCAN4, ZKSCAN5, ZKSCAN7, ZKSCAN8, ZMAT1, ZMAT4, ZNF10, ZNF100, ZNF101, ZNF107, ZNF112, ZNF114, ZNF117, ZNF12, ZNF121, ZNF124, ZNF132, ZNF133, ZNF134, ZNF135, ZNF136, ZNF138, ZNF14, ZNF140, ZNF141, ZNF142, ZNF143, ZNF146, ZNF148, ZNF154, ZNF155, ZNF157, ZNF16, ZNF160, ZNF165, ZNF169, ZNF17, ZNF174, ZNF175, ZNF177, ZNF18, ZNF180, ZNF181, ZNF182, ZNF184, ZNF189, ZNF19, ZNF195, ZNF197, ZNF2, ZNF20, ZNF200, ZNF202, ZNF205, ZNF207, ZNF208, ZNF211, ZNF212, ZNF213, ZNF214, ZNF215, ZNF217, ZNF219, ZNF22, ZNF221, ZNF222, ZNF223, ZNF224, ZNF225, ZNF226, ZNF227, ZNF229, ZNF23, ZNF230, ZNF232, ZNF233, ZNF234, ZNF235, ZNF236, ZNF239, ZNF24, ZNF248, ZNF25, ZNF250, ZNF251, ZNF253, ZNF254, ZNF256, ZNF257, ZNF26, ZNF260, ZNF263, ZNF264, ZNF266, ZNF267, ZNF268, ZNF273, ZNF274, ZNF275, ZNF276, ZNF277, ZNF28, ZNF280A, ZNF280B, ZNF280C, ZNF280D, ZNF281, ZNF282, ZNF283, ZNF284, ZNF285, ZNF286A, ZNF287, ZNF292, ZNF296, ZNF3, ZNF30, ZNF300, ZNF302, ZNF304, ZNF311, ZNF316, ZNF317, ZNF318, ZNF319, ZNF32, ZNF320, ZNF322, ZNF324, ZNF324B, ZNF326, ZNF329, ZNF331, ZNF333, ZNF334, ZNF335, ZNF337, ZNF33A, ZNF33B, ZNF34, ZNF341, ZNF343, ZNF345, ZNF346, ZNF347, ZNF35, ZNF350, ZNF354A, ZNF354B, ZNF354C, ZNF358, ZNF362, ZNF365, ZNF366, ZNF367, ZNF37A, ZNF382, ZNF383, ZNF384, ZNF385A, ZNF385B, ZNF385C, ZNF385D, ZNF391, ZNF394, ZNF395, ZNF396, ZNF397, ZNF398, ZNF404, ZNF407, ZNF408, ZNF41, ZNF410, ZNF414, ZNF415, ZNF416, ZNF417, ZNF418, ZNF419, ZNF420, ZNF423, ZNF425, ZNF426, ZNF428, ZNF429, ZNF43, ZNF430, ZNF431, ZNF432, ZNF433, ZNF436, ZNF438, ZNF439, ZNF44, ZNF440, ZNF441, ZNF442, ZNF443, ZNF444, ZNF445, ZNF446, ZNF449, ZNF45, ZNF451, ZNF454, ZNF460, ZNF461, ZNF462, ZNF467, ZNF468, ZNF469, ZNF470, ZNF471, ZNF473, ZNF474, ZNF479, ZNF48, ZNF480, ZNF483, ZNF484, ZNF485, ZNF486, ZNF487, ZNF488, ZNF490, ZNF491, ZNF492, ZNF493, ZNF496, ZNF497, ZNF500, ZNF501, ZNF502, ZNF503, ZNF506, ZNF507, ZNF510, ZNF511, ZNF512, ZNF512B, ZNF513, ZNF514, ZNF516, ZNF517, ZNF518A, ZNF518B, ZNF519, ZNF521, ZNF524, ZNF525, ZNF526, ZNF527, ZNF528, ZNF529, ZNF530, ZNF532, ZNF534, ZNF536, ZNF540, ZNF541, ZNF543, ZNF544, ZNF546, ZNF547, ZNF548, ZNF549, ZNF550, ZNF551, ZNF552, ZNF554, ZNF555, ZNF556, ZNF557, ZNF558, ZNF559, ZNF560, ZNF561, ZNF562, ZNF563, ZNF564, ZNF565, ZNF566, ZNF567, ZNF568, ZNF569, ZNF57, ZNF570, ZNF571, ZNF572, ZNF573, ZNF574, ZNF575, ZNF576, ZNF577, ZNF578, ZNF579, ZNF580, ZNF581, ZNF582, ZNF583, ZNF584, ZNF585A, ZNF585B, ZNF586, ZNF587, ZNF587B, ZNF589, ZNF592, ZNF594, ZNF595, ZNF596, ZNF597, ZNF598, ZNF599, ZNF600, ZNF605, ZNF606, ZNF607, ZNF608, ZNF609, ZNF610, ZNF611, ZNF613, ZNF614, ZNF615, ZNF616, ZNF618, ZNF619, ZNF620, ZNF621, ZNF623, ZNF624, ZNF625, ZNF626, ZNF627, ZNF628, ZNF629, ZNF630, ZNF639, ZNF641, ZNF644, ZNF646, ZNF648, ZNF649, ZNF652, ZNF653, ZNF654, ZNF655, ZNF658, ZNF66, ZNF660, ZNF662, ZNF664, ZNF665, ZNF667, ZNF668, ZNF669, ZNF670, ZNF671, ZNF672, ZNF674, ZNF675, ZNF676, ZNF677, ZNF678, ZNF679, ZNF680, ZNF681, ZNF682, ZNF683, ZNF684, ZNF687, ZNF688, ZNF689, ZNF69, ZNF691, ZNF692, ZNF695, ZNF696, ZNF697, ZNF699, ZNF7, ZNF70, ZNF700, ZNF701, ZNF703, ZNF704, ZNF705A, ZNF705B, ZNF705D, ZNF705G, ZNF706, ZNF707, ZNF708, ZNF709, ZNF71, ZNF710, ZNF711, ZNF713, ZNF714, ZNF716, ZNF717, ZNF718, ZNF721, ZNF724, ZNF726, ZNF727, ZNF728, ZNF729, ZNF730, ZNF732, ZNF735, ZNF736, ZNF737, ZNF74, ZNF740, ZNF746, ZNF747, ZNF749, ZNF750, ZNF75A, ZNF75D, ZNF76, ZNF761, ZNF763, ZNF764, ZNF765, ZNF766, ZNF768, ZNF77, ZNF770, ZNF771, ZNF772, ZNF773, ZNF774, ZNF775, ZNF776, ZNF777, ZNF778, ZNF780A, ZNF780B, ZNF782, ZNF783, ZNF784, ZNF785, ZNF786, ZNF787, ZNF789, ZNF79, ZNF790, ZNF791, ZNF792, ZNF793, ZNF799, ZNF8, ZNF80, ZNF800, ZNF804A, ZNF804B, ZNF805, ZNF808, ZNF81, ZNF813, ZNF814, ZNF816, ZNF821, ZNF823, ZNF827, ZNF829, ZNF83, ZNF830, ZNF831, ZNF835, ZNF836, ZNF837, ZNF84, ZNF841, ZNF843, ZNF844, ZNF845, ZNF846, ZNF85, ZNF850, ZNF852, ZNF853, ZNF860, ZNF865, ZNF875, ZNF878, ZNF879, ZNF880, ZNF883, ZNF888, ZNF891, ZNF90, ZNF91, ZNF92, ZNF93, ZNF98, ZNF99, ZSCAN1, ZSCAN10, ZSCAN12, ZSCAN16, ZSCAN18, ZSCAN2, ZSCAN20, ZSCAN21, ZSCAN22, ZSCAN23, ZSCAN25, ZSCAN26, ZSCAN29, ZSCAN30, ZSCAN31, ZSCAN32, ZSCAN4, ZSCAN5A, ZSCAN5B, ZSCAN5C, ZSCAN9, ZUP1, ZXDA, ZXDB, ZXDC, ZZZ3

Column: 41467_2022_34994_MOESM6_ESM.xlsx-Figure_1a-Unnamed_4
Genes (21): ADNP, ESR2, HNF1B, HOXB13, JAZF1, KDM2A, MBD2, NKX3-1, PAX9, PKNOX2, RFX6, RFX7, SALL3, SIX1, SLC2A4RG, TBX1, TET2, TSHZ1, ZBTB38, ZGPAT, ZNF652

Column: 41467_2022_34994_MOESM6_ESM.xlsx-Figure_1b-Unnamed_4
Genes (18): ADNP, ESR2, HNF1B, JAZF1, KDM2A, MBD2, NKX3-1, PAX9, PKNOX2, RFX6, RFX7, SALL3, SIX1, TBX1, TET2, TSHZ1, ZBTB38, ZNF652

Column: 41467_2022_34994_MOESM6_ESM.xlsx-Figure_4b-Figure_4a
Genes (315): ACOT13, ACSM3, ADCY5, AGR2, AGTR1, AHCYL2, AKAP9, AKT1S1, ALS2CL, AMACR, AMIGO2, ANKRD33B, ANKRD40, ANLN, APLP1, APOD, APOH, AQP12B, ARHGAP11A, ASTN2, ATF5, ATL3, ATP10A, ATXN7, BAIAP2L2, BAMBI, BBS4, BCHE, BEX2, BICD2, BKGD, C1QTNF6, C1orf226, C4orf46, CAPN5, CARNMT1, CATSPER4, CBR4, CCDC141, CCDC152, CCDC175, CCDC61, CCDC82, CCDC85A, CCDC9B, CDC42EP1, CDC42SE2, CDCA7, CDKN1A, CEACAM20, CENPA, CENPE, CENPK, CEP19, CEP78, CHML, CIP2A, CIT, CITED4, CLEC3B, CLIP3, CLN6, COA3, CREB3L2, CST2, CWH43, CYP4F8, CYTH1, DCDC2, DCTN3, DDIAS, DDX21, DENND2C, DENND5B, DIAPH3, DISP3, DNAH5, DNASE2B, DSC2, DTL, DUSP1, DUSP2, E2F2, ECT2, EFR3A, ERFE, ETS2, EXO1, F2RL1, FBXL3, FBXO10, FBXO2, FBXO5, FCGBP, FERMT1, FGF19, FHOD3, FLNB, FOS, FZD1, FZD5, GADD45A, GALNT7, GAS2L3, GCNT1, GOLIM4, GPR160, GRAMD1B, GTF3C6, GTPBP3, GTSE1, GUCA2A, H2BC21, HBEGF, HGD, HNF1B, HS3ST4, IDH1, IFI27L2, IFI30, IGSF23, IGSF5, IL32, INCENP, INPP5A, IRX6, ITGA3, ITGB8, ITM2A, KCNJ3, KCNK5, KIF11, KIF16B, KIF18B, KIF20B, KIF23, KLHL11, KLK15, KNL1, LACC1, LAMB1, LCORL, LGI1, LGR4, LIPG, LIX1, LYN, MAD2L1, MAGEH1, MAN2B2, MAP2, MAP4, MAPK10, MAPKAPK3, MAPRE1, MB, MCM10, MIB1, MKI67, MME, MMP15, MPZL2, MPZL3, MTCL3, MTHFD1L, MYO1A, MYO1G, NCKAP1, NCKAP5L, NCMAP, NEDD9, NEMP1, NFASC, NFKBID, NOLC1, NOTCH2, NR1D1, NRCAM, NSG2, NTM, NUCKS1, NUCLEOLIN, NUP62, NXPH3, OLFM1, OSTM1, PARPBP, PAX5, PBLD, PCLAF, PDE6B, PDS5A, PHACTR4, PHLDB2, PICK1, PIMREG, PKHD1, PLAAT3, PM20D2, PNKP, POGLUT3, POLR3F, PPP1R16B, PROCR, PRPF4, PRPS2, PRRX2, PTGER4, PTP4A1, PTPN21, PTPN4, PTRHD1, RAB25, RAB39A, RASSF7, RDH10, RECQL, REEP4, RFC3, RGS4, RHOB, RHOC, RHOH, RNF8, RPF2, RPS6KL1, RRP1B, RXFP4, S100A10, SASS6, SCNN1G, SEC23A, SESN3, SETD7, SFTPA2, SGK2, SGTB, SH3RF1, SHROOM1, SIX5, SKA1, SLC16A6, SLC17A4, SLC22A10, SLC22A15, SLC22A23, SLC37A1, SLC7A2, SMARCC1, SMCHD1, SMIM13, SPTBN4, SRC, SSUH2, ST3GAL1, ST6GALNAC1, STAU1, STRADB, SUSD4, SYT3, TACSTD2, TAF1D, TAGLN2, TCEA2, TCTN2, TDP2, TECPR2, TEKTIP1, TENM4, TEX15, TFCP2L1, TFF1, TG, TGFB2, THSD7A, TICRR, TLCD3A, TLNRD1, TMC5, TMEM121B, TMEM178A, TMEM229B, TMEM63B, TMPO, TNS3, TOP2A, TOP3A, TRMT5, TRNP1, TRPV6, TSPAN7, TTK, TUBB2B, UGT2B4, UHRF1, USP51, WDR4, WDR43, WDR76, XK, YPEL3, ZCCHC7, ZDHHC23, ZFAND2B, ZFP36L1, ZFP36L2, ZIK1, ZNF121, ZNF365, ZNF503, ZNF525, ZNF587, ZNF665, ZNF829, ZNF92

Column: 41467_2022_34994_MOESM6_ESM.xlsx-Figure_4e-Figure_4e; 41467_2022_34994_MOESM6_ESM.xlsx-Figure_4f-Figure_4f; 41467_2022_34994_MOESM6_ESM.xlsx-Figure_4h-Figure_4h; 41467_2022_34994_MOESM6_ESM.xlsx-Figure_4i-Figure_4i; 41467_2022_34994_MOESM6_ESM.xlsx-Figure_4j-Figure_4j; and 20 more
Genes (33): ANLN, ATF5, CDC42EP1, CENPA, CENPE, CIT, DDX21, DIAPH3, E2F2, ECT2, EXO1, FBXO5, INCENP, KIF11, KIF18B, KIF20B, KIF23, MAD2L1, MAPRE1, MKI67, NEDD9, NOLC1, NOTCH2, NUCLEOLIN, PRPS2, RFC3, SASS6, SMARCC1, STAU1, TMPO, TOP2A, TTK, WDR43

Column: 41467_2022_34994_MOESM6_ESM.xlsx-Figure_4e-Unnamed_1; 41467_2022_34994_MOESM6_ESM.xlsx-Figure_4f-Unnamed_1; 41467_2022_34994_MOESM6_ESM.xlsx-Figure_4g-Unnamed_1; 41467_2022_34994_MOESM6_ESM.xlsx-Figure_5h-Unnamed_1; 41467_2022_34994_MOESM6_ESM.xlsx-Figure_5i-Unnamed_1; and 19 more
Genes (31): ASF1B, ASPM, BIRC5, BUB1B, CDC20, CDCA3, CDCA8, CDK1, CDKN3, CENPF, CENPM, CEP55, DLGAP5, DTL, FOXM1, KIF11, KIF20A, MCM10, NUSAP1, ORC6, PBK, PCLAF, PLK1, PRC1, PTTG1, RAD51, RAD54L, RRM2, SKA1, TK1, TOP2A

Column: 41467_2022_34994_MOESM6_ESM.xlsx-Figure_4g-Figure_4g; 41467_2022_34994_MOESM6_ESM.xlsx-Supplementary_Figure_6m-Supplementary_Figure_7a; 41467_2022_34994_MOESM6_ESM.xlsx-Supplementary_Figure_6n-Supplementary_Figure_7b; 41467_2022_34994_MOESM6_ESM.xlsx-Supplementary_Figure_6o-Supplementary_Figure_7c; 41467_2022_34994_MOESM6_ESM.xlsx-Supplementary_Figure_6p-Supplementary_Figure_7d; and 4 more
Genes (311): ACOT13, ACSM3, ADCY5, AGR2, AGTR1, AHCYL2, AKAP9, AKT1S1, ALS2CL, AMACR, AMIGO2, ANKRD33B, ANKRD40, ANLN, APLP1, APOD, APOH, AQP12B, ARHGAP11A, ASTN2, ATF5, ATL3, ATP10A, ATXN7, BAIAP2L2, BAMBI, BBS4, BCHE, BEX2, BICD2, C1QTNF6, CAPN5, CARNMT1, CATSPER4, CBR4, CCDC141, CCDC152, CCDC175, CCDC61, CCDC82, CCDC85A, CCDC9B, CDC42EP1, CDC42SE2, CDCA7, CDKN1A, CEACAM20, CENPA, CENPE, CENPK, CEP19, CEP78, CHML, CIP2A, CIT, CITED4, CLEC3B, CLIP3, CLN6, COA3, CREB3L2, CST2, CWH43, CYP4F8, CYTH1, DCDC2, DCTN3, DDIAS, DDX21, DENND2C, DENND5B, DIAPH3, DISP3, DNAH5, DNASE2B, DSC2, DTL, DUSP1, DUSP2, E2F2, ECT2, EFR3A, ERFE, ETS2, EXO1, F2RL1, FBXL3, FBXO10, FBXO2, FBXO5, FCGBP, FERMT1, FGF19, FHOD3, FLNB, FOS, FZD1, FZD5, GADD45A, GALNT7, GAS2L3, GCNT1, GOLIM4, GPR160, GRAMD1B, GTF3C6, GTPBP3, GTSE1, GUCA2A, H2BC21, HBEGF, HGD, HNF1B, HS3ST4, IDH1, IFI27L2, IFI30, IGSF23, IGSF5, IL32, INCENP, INPP5A, IRX6, ITGA3, ITGB8, ITM2A, KCNJ3, KCNK5, KIF11, KIF16B, KIF18B, KIF20B, KIF23, KLHL11, KLK15, KNL1, LACC1, LAMB1, LCORL, LGI1, LGR4, LIPG, LIX1, LYN, MAD2L1, MAGEH1, MAN2B2, MAP2, MAP4, MAPK10, MAPKAPK3, MAPRE1, MB, MCM10, MIB1, MKI67, MME, MMP15, MPZL2, MPZL3, MTCL3, MTHFD1L, MYO1A, MYO1G, NCKAP1, NCKAP5L, NCMAP, NEDD9, NEMP1, NFASC, NFKBID, NOLC1, NOTCH2, NR1D1, NRCAM, NSG2, NTM, NUCKS1, NUCLEOLIN, NUP62, NXPH3, OLFM1, OSTM1, PARPBP, PAX5, PBLD, PCLAF, PDE6B, PDS5A, PHACTR4, PHLDB2, PICK1, PIMREG, PKHD1, PLAAT3, PM20D2, PNKP, POGLUT3, POLR3F, PPP1R16B, PROCR, PRPF4, PRPS2, PRRX2, PTGER4, PTP4A1, PTPN21, PTPN4, PTRHD1, RAB25, RAB39A, RASSF7, RDH10, RECQL, REEP4, RFC3, RGS4, RHOB, RHOC, RHOH, RNF8, RPF2, RPS6KL1, RRP1B, RXFP4, S100A10, SASS6, SCNN1G, SEC23A, SESN3, SETD7, SFTPA2, SGK2, SGTB, SH3RF1, SHROOM1, SIX5, SKA1, SLC16A6, SLC17A4, SLC22A10, SLC22A15, SLC22A23, SLC37A1, SLC7A2, SMARCC1, SMCHD1, SMIM13, SPTBN4, SRC, SSUH2, ST3GAL1, ST6GALNAC1, STAU1, STRADB, SUSD4, SYT3, TACSTD2, TAF1D, TAGLN2, TCEA2, TCTN2, TDP2, TECPR2, TENM4, TEX15, TFCP2L1, TFF1, TG, TGFB2, THSD7A, TICRR, TLCD3A, TLNRD1, TMC5, TMEM121B, TMEM178A, TMEM229B, TMEM63B, TMPO, TNS3, TOP2A, TOP3A, TRMT5, TRNP1, TRPV6, TSPAN7, TTK, TUBB2B, UGT2B4, UHRF1, USP51, WDR4, WDR43, WDR76, XK, YPEL3, ZCCHC7, ZDHHC23, ZFAND2B, ZFP36L1, ZFP36L2, ZIK1, ZNF121, ZNF365, ZNF503, ZNF525, ZNF587, ZNF665, ZNF829, ZNF92

Column: 41467_2022_34994_MOESM6_ESM.xlsx-Figure_5f-Unnamed_1
Genes (51): AGR2, AHCYL2, ATP10A, BAIAP2L2, BKGD, CBR4, CDC42EP1, CDC42SE2, CHML, CIT, CWH43, DIAPH3, EFR3A, ERFE, FHOD3, FZD1, FZD5, GADD45A, GOLIM4, GPR160, GTF3C6, GTPBP3, HNF1B, KIF20B, LAMB1, LIPG, MAP4, MPZL2, MTCL3, MTHFD1L, NEDD9, NFKBID, OLFM1, PHACTR4, PHLDB2, PLAAT3, POLR3F, PTGER4, PTP4A1, RASSF7, SCNN1G, SGK2, SH3RF1, SLC22A23, SMARCC1, SRC, ST6GALNAC1, TDP2, TFF1, TRMT5, ZNF587

Column: 41467_2022_34994_MOESM6_ESM.xlsx-Figure_5h-Figure_5h; 41467_2022_34994_MOESM6_ESM.xlsx-Figure_5i-Figure_5h; 41467_2022_34994_MOESM6_ESM.xlsx-Supplementary_Figure_8l-Supplementary_Figure_8l; 41467_2022_34994_MOESM6_ESM.xlsx-Supplementary_Figure_8m-Supplementary_Figure_8m; 41467_2022_34994_MOESM6_ESM.xlsx-Supplementary_Figure_8n-Supplementary_Figure_8n; and 1 more
Genes (50): AGR2, AHCYL2, ATP10A, BAIAP2L2, CBR4, CDC42EP1, CDC42SE2, CHML, CIT, CWH43, DIAPH3, EFR3A, ERFE, FHOD3, FZD1, FZD5, GADD45A, GOLIM4, GPR160, GTF3C6, GTPBP3, HNF1B, KIF20B, LAMB1, LIPG, MAP4, MPZL2, MTCL3, MTHFD1L, NEDD9, NFKBID, OLFM1, PHACTR4, PHLDB2, PLAAT3, POLR3F, PTGER4, PTP4A1, RASSF7, SCNN1G, SGK2, SH3RF1, SLC22A23, SMARCC1, SRC, ST6GALNAC1, TDP2, TFF1, TRMT5, ZNF587

Column: 41467_2022_34994_MOESM6_ESM.xlsx-Figure_6h-Unnamed_2
Genes (5): ERG, GEMIN4, HNF1B, TLCD3A, VPS53

Column: 41467_2022_34994_MOESM6_ESM.xlsx-Supplementary_Figure_6d-Unnamed_2
Genes (6): CDKN1A, DCTN3, DUSP2, FLNB, SHROOM1, TGFB2

Column: 41467_2022_34994_MOESM6_ESM.xlsx-Supplementary_Figure_6e-Unnamed_2
Genes (13): ATF5, CENPA, DIAPH3, EXO1, FBXO5, GADD45A, HNF1B, INCENP, MAPRE1, MCM10, NR1D1, SKA1, SMARCC1

Column: 41467_2022_34994_MOESM6_ESM.xlsx-Supplementary_Figure_7q-Supplementary_Figure_6f; 41467_2022_34994_MOESM6_ESM.xlsx-Supplementary_Figure_7r-v-Supplementary_Figure_6g-k; 41467_2022_34994_MOESM6_ESM.xlsx-Supplementary_Figure_7w_1-Supplementary_Figure_6l; 41467_2022_34994_MOESM6_ESM.xlsx-Supplementary_Figure_7w_2-Supplementary_Figure_6m; 41467_2022_34994_MOESM6_ESM.xlsx-Supplementary_Figure_7x-Supplementary_Figure_6n
Genes (198): ACOT13, ACSM3, AGR2, AHCYL2, AKAP9, AKT1S1, ALS2CL, AMIGO2, ANKRD33B, ANKRD40, ANLN, APOH, AQP12B, ARHGAP11A, ATF5, ATL3, ATP10A, ATXN7, BAIAP2L2, BICD2, CAPN5, CARNMT1, CBR4, CCDC61, CCDC82, CDC42EP1, CDC42SE2, CDCA7, CENPA, CENPE, CENPK, CEP78, CHML, CIP2A, CIT, CITED4, CLN6, CREB3L2, CWH43, CYTH1, DCDC2, DDIAS, DDX21, DIAPH3, DTL, E2F2, ECT2, EFR3A, ERFE, ETS2, EXO1, F2RL1, FBXL3, FBXO5, FCGBP, FERMT1, FHOD3, FOS, FZD1, FZD5, GADD45A, GAS2L3, GOLIM4, GPR160, GTF3C6, GTPBP3, GTSE1, GUCA2A, HBEGF, HNF1B, HS3ST4, IDH1, IL32, INCENP, ITM2A, KCNJ3, KCNK5, KIF11, KIF16B, KIF18B, KIF20B, KIF23, KLHL11, KNL1, LAMB1, LGI1, LGR4, LIPG, LYN, MAD2L1, MAGEH1, MAP2, MAP4, MAPRE1, MCM10, MIB1, MKI67, MME, MPZL2, MTCL3, MTHFD1L, NCKAP1, NEDD9, NEMP1, NFKBID, NOLC1, NOTCH2, NR1D1, NRCAM, NTM, NUCKS1, NUCLEOLIN, NUP62, OLFM1, PARPBP, PAX5, PBLD, PCLAF, PDE6B, PDS5A, PHACTR4, PHLDB2, PIMREG, PKHD1, PLAAT3, PM20D2, PNKP, POGLUT3, POLR3F, PROCR, PRPF4, PRPS2, PTGER4, PTP4A1, PTPN21, PTPN4, RAB39A, RASSF7, RDH10, RECQL, REEP4, RFC3, RPF2, RRP1B, S100A10, SASS6, SCNN1G, SEC23A, SESN3, SETD7, SGK2, SGTB, SH3RF1, SIX5, SKA1, SLC17A4, SLC22A23, SLC7A2, SMARCC1, SMCHD1, SMIM13, SRC, ST6GALNAC1, STAU1, SYT3, TAF1D, TDP2, TEX15, TFCP2L1, TFF1, TICRR, TLCD3A, TLNRD1, TMPO, TNS3, TOP2A, TOP3A, TRMT5, TRNP1, TTK, TUBB2B, UGT2B4, UHRF1, USP51, WDR4, WDR43, WDR76, ZCCHC7, ZFP36L1, ZFP36L2, ZIK1, ZNF121, ZNF503, ZNF525, ZNF587, ZNF665, ZNF829, ZNF92

Column: 41467_2022_34994_MOESM6_ESM.xlsx-Supplementary_Figure_8h-k-Unnamed_2
Genes (5): CNR1, CNR2, POLR3F, RASSF7, TFF1

Column: 41467_2022_Article_34994.pdf-68-Unnamed_2
Genes (36): AGR2, BAIAP2L2, BKGD, CBR4, CHML, CIT, CWH43, DIAPH3, EFR3A, FZD1, FZD5, GPR160, GTF3C6, KIF20B, MTCL3, MTHFD1L, NEDD9, NFKBID, OLFM1, PHACTR4, PHLDB2, PLAAT3, POLR3F, PTGER4, PTP4A1, RASSF7, SCNN1G, SGK2, SH3RF1, SLC22A23, SMARCC1, SRC, TDP2, TFF1, TRMT5, ZNF587
